Gene lists read by software from the paper's tables and supplementary files (Rummagene). Names were converted to human gene symbols, whatever the organism studied; row order is not kept.

Genes (6): ELL2, F11R, FN1, LAIR2, S100A8, SEMA3C
Column: v1.xml-Table_2-Gene; v1.xml-Table_2-Gene_1

Paper: PMC3419489
